Paper: PMC11980424
Gene lists read by software from the paper's tables and supplementary files (Rummagene). Names were converted to human gene symbols, whatever the organism studied; row order is not kept.

Column: DataSheet1.docx-4-Cytokines_1
Genes (7): MMP3, VEGFA, IL17A, IL23A, S100A8, MMP9, IL27

Column: DataSheet1.docx-10-14D_Retrieved_MSCs
Genes (18): STAT1, TP53, PTGER4, IFNG, SIRT1, NFKBIA, OSM, IRF3, IFNAR1, STAT3, IL1B, APP, TNF, CCR2, STING1, HIF1A, TCL1A, TGFB1
